Paper: PMC9818226
Gene lists read by software from the paper's tables and supplementary files (Rummagene). Names were converted to human gene symbols, whatever the organism studied; row order is not kept.

Column: foods-12-00059.nxml--NO
Caption: p < 0.05 finally identified from among these 25 volatile compounds (Figure 4 and **Table 2**)  Key volatile compounds based on VIP > 1 and p < 0.05C17C37C26C36C23C14C10C13C38C35C24C18C25C19C40C11C32C5C28C42C31C4C8
Genes (13): BBS9, C12orf57, C4A, C5, CDK5RAP1, CKLF, CNOT11, MIEN1, NUCLEOLIN, POLR3E, POLR3G, POLR3H, SUPT20H
